Paper: PMC11428106
Gene lists read by software from the paper's tables and supplementary files (Rummagene). Names were converted to human gene symbols, whatever the organism studied; row order is not kept.

Column: Table1.xlsx-S1-Unnamed_1
Genes (1720): CCR7, HBG2, IL32, NAMPT, GPR88, KLRB1, MFSD2A, CHRNA7, PKIA, GPM6B, SLC25A37, FAM153A, SH2D4A, RSAD2, CD5, FLT1, ASPG, TUFT1, MYZAP, PHOSPHO1, H2BC9, PCYT1B, ITLN2, MS4A4A, TNFRSF13B, PKDCC, SLC2A9, S1PR3, RMDN2, BEX5, SCML4, CKB, RASGRP1, NCKAP1, DNAJC6, LCK, TMPRSS11F, CNTN1, DRGX, SMPDL3A, UGT8, EPHA3, UNC13C, SYBU, ARHGEF10L, ZAP70, ENAH, BACE2, TNIK, CRB1, SPDYC, OR6K3, VIL1, RAB30, H2AC12, S100A16, H1-0, LTBP3, CD7, GNAO1, SAPCD2, PHLPP2, PLAAT3, SH2D3A, DPYD, DLX2, PCSK1N, TNFSF15, RNF175, BEND4, CACNB4, DTNA, ONECUT2, SPOCK2, CD1E, LY86, PGM5, PLEKHG1, GPIHBP1, AHR, BMAL2, CDHR3, CR1L, RHBDL3, SDR16C5, SLAMF1, FCGBP, UBAC1, IL7, SACK1F, HVCN1, GPRIN1, VWDE, ARHGEF25, FGD4, SIK1, DDN, STS, SERPINB10, GKN2, PTGFRN, SKAP1, TNNI1, USP2, RNF182, LILRA4, PIGQ, GRAP2, CD28, ACP3, NPRL3, FHL2, RCAN2, GATA2, WDR49, DOCK3, CCDC144A, GRHL1, IRX5, BPIFB1, IL17RA, TLCD4, AQP3, TNFRSF17, LCN2, FGF10, RAB31, IL4I1, PLD3, MS4A14, SETD7, CPE, IL7R, MNDA, HIP1, NPTX2, MT1G, C4B, SEC14L6, GNLY, SEC14L4, PCDHGA10, LCNL1, DSEL, CPNE8, NEUROG2, BLNK, CD180, GIMAP7, TBC1D8, IL2RA, GPR161, PLAAT2, HIP1R, HBM, CCDC6, CELF3, SDC2, SOX18, CD6, TKTL2, GSDME, AKAP3, CYP4F12, CRHBP, CCDC149, ANKFN1, NEDD4L, CLIC5, SMOX, EPPK1, LRRC75A, CA2, RASGRF2, TMEM86B, FAXDC2, CCDC27, SPTBN2, COL4A2, B3GAT1, ASIC4, NRP2, AK7, GJA3, HEXB, SLC1A7, PGLYRP2, DPM2, SLC4A3, RASSF10, PYHIN1, MACROH2A2, TMEM121B, ISM2, SLC16A9, MRAP2, HBQ1, DNAI2, SCN4B, NETO2, SFRP5, SERPING1, MYOM2, SLC11A1, FAM163A, AP1S2, ALAS2, EPOR, CCR1, H4C1, TUBAL3, PTCH1, ARHGEF12, ZNF366, MFHAS1, CIMAP2, CEP55, MYT1L, LGR6, GDF2, SLC12A8, MYCL, DSC1, KRT14, CCL5, SLC22A31, DHRS3, NID2, CLEC9A, CYBB, LIPH, VSIG1, WDR86, FKBP10, WWC1, PBK, FBP1, DUSP6, FA2H, TMEM176B, FECH, POMGNT2, LTBP1, ART4, CARNS1, FGF2, CNIH3, ABCB5, ADGRB2, OSTN, H1-6, GATA1, ENPP5, CD248, SLCO4C1, TSPAN18, KLHDC8A, SULT1B1, IFNGR1, THBS4, MS4A4E, TMEM236, LRFN2, PLA2G4A, RTP3, FCRL6, RNF157, SLC7A2, FBXO2, DYRK3, TSPYL2, RGL3, TNFAIP2, CLEC4G, S1PR1, IL2RB, FCRL3, ICOSLG, NECTIN1, SERPINB5, LRRK2, ZBP1, FOXP2, SLAMF7, RNF150, CLEC1A, NUAK1, LANCL3, NR0B1, CMKLR1, CLTCL1, TSPO2, OLFML2A, RIPOR3, SCARA5, VANGL2, MINPP1, ATP7B, LILRB3, KIAA1755, SH2D2A, TAL1, TLR4, GPR15, DTX1, SIGLEC11, IGFBP5, GLI2, CD276, NWD1, CLEC4A, SLC41A2, KMO, PLEK2, PRICKLE1, CA1, RASGRF1, HES6, PLVAP, PDE1A, DCAF12, CALN1, IRF8, SATB2, IFI27, IL33, PPP1R17, SPATA31E1, F5, H2AC8, PDZD4, MAFB, VSIG4, FAAH2, CD163, CD2, ADGRL4, SPMAP2L, TIGD3, GDF15, STAB2, ADAMTS5, EPB41L3, ACP5, TENM4, UBQLN3, NR5A1, GATA6, GCKR, PI16, LY96, A4GALT, TAFA1, PEG10, XDH, ADD2, TEX101, MYCT1, MTUS2, CADM2, GPNMB, P3H3, GPR34, ACHE, ELAVL4, CDK15, LIME1, STC1, PPARG, ENTPD8, PIWIL3, FLT3LG, AGAP1, SMIM5, GRIN2D, TRPC1, NAP1L3, MS4A2, ETS1, CREB3L3, H2BC14, BCL2L10, CPB1, OR52B6, COL6A5, KEL, MYBPHL, NSG2, PRR5-ARHGAP8, IL12RB2, FBLN7, TPK1, PBX1, BNC2, OR9A4, CTSS, RHOH, PCDH10, DPF3, JAKMIP1, CASTOR2, CRISP2, SYNE2, TRIM29, MSR1, NKAIN3, ITGA2B, RGS9, DHRS13, EFNA5, XK, IL21R, DYSF, B4GALNT4, BHLHE22, PBX3, TLR2, XPO7, TGFBR3L, C4orf50, CCR9, EPB41, TCL1A, CFI, DAPP1, PSRC1, KIR3DL1, TSHZ2, PGF, PTPRU, CACNG4, FBN2, PHLDB2, SLC46A2, TENT5C, DLL1, PADI6, LOC102723407, C8orf88, CSDC2, CRYM, KCNN2, CD86, PRF1, LIMS2, AMDHD1, TNS1, CYP1B1, HBB, LHX6, PPP1R9A, XCL1, ARHGAP42, CREB5, PTPRR, WSCD1, AMPH, OR52P1, FAM20A, KCNN1, SLC25A39, BLK, MPP1, RUFY4, CA8, BCL6, MMP19, DUSP21, H1-5, SMAD7, NATD1, AQP1, PID1, RBM24, FOXI2, BCL11B, TYMP, UBE2H, LIPM, OR2T33, TCP11L2, SOX6, DIRAS2, SELENBP1, P2RY14, FGL2, PTAFR, AQP10, PENK, DTX3, GREM2, KLRC4-KLRK1, PAGE2, FOXA3, SLC38A5, COL3A1, PIM1, PLXDC1, CSF2RA, BICDL1, PIP5K1B, ARMH4, RHD, SIX3, ZNF683, EVI2B, APOE, SIGLEC7, OR51I1, RET, PRR36, TRIM36, OR51M1, SNX22, HBE1, COL6A6, RAB3IL1, E2F2, PRKAG3, TAC3, GIMAP5, BPGM, WSCD2, PRTG, TMEM145, TFF3, SACK1D, TWIST1, GASK1B, DZIP1, LGR4, SLC28A3, SCN2A, CYP4X1, SEMA4F, TCF7, SCRG1, SHISA7, GFUS, LTA, RAMP1, C11orf42, CTTN, SLC25A48, SPP1, PTGFR, MRGPRE, TRPM6, CDC42EP1, ST6GALNAC1, SCIMP, DMPK, LGI2, JAML, LTF, PRR5, FAM151B, IGSF6, OR52N2, F2R, IRX6, P2RY13, HNMT, ENO2, SIRPB1, HK1, CLIC3, PFKM, MARVELD3, APOD, MLLT3, COBLL1, CD3G, TCEA3, ADORA3, CEP126, TLDC2, SIT1, IL40, SHF, EVI2A, GCOM1, NR4A3, PTPRO, MSLN, DEFA4, FSD1, CHRM3, NTN4, SH2D1B, CCDC170, CPED1, NMU, PAX9, LDB3, PERP, CDKN2B, CD68, EYA1, SCUBE1, UNC45B, OTUD7B, RTN4RL1, IGFBPL1, AMIGO1, CCL23, LONRF3, CLCN2, TRPV4, STRADB, THRB, COL8A2, PROM2, C2CD4D, OR10H1, SLC1A3, AKAP12, SHTN1, CSMD2, EMID1, PLEKHH3, ENDOD1, ADA2, B3GNT3, PLA2G2C, XKR6, DHRS2, FGD2, ABCG2, S1PR5, PGLYRP4, FOXH1, CILP, ADAMTSL4, KY, FAM124A, GNA14, TJP3, ZNF331, XCL2, ABCB1, NECTIN4, CLEC7A, ABCA9, IGF2, NKD1, GOLGA7B, FCRL5, ZNF853, SMCO2, UACA, PPL, CBS, ADGRF5, KIR2DL1, DRD5, MCF2L, TTC22, ARHGAP26, CTNNA3, P2RY10, OR2B6, RASSF4, RILP, RORA, TRNP1, DBNDD1, CNKSR3, HMX3, RORC, H2BC3, TSPAN17, CD300C, CACNA2D2, CES1, APOC1, CDC42EP3, SMIM14, TMEM170B, PLA2G3, ATP9A, SLC10A4, CYB561D2, ANKRD18B, ISM1, FRMPD3, SGCB, AFAP1L2, CXCR1, PLA2G2D, EPHX3, C9orf153, CCR2, KIF5A, OTUD7A, GYPA, AIM2, OSBP2, SLC16A14, SLC8A3, TPSAB1, GAD1, FRAS1, H1-2, ZFPM1, DENND2C, TRIM7, BLVRB, ESR2, NKG7, AFDN, LILRB4, EBF4, FRMD4A, RFESD, MMP9, TMPRSS4, KCNK13, IBSP, TMOD1, RXFP1, DPYSL3, C3AR1, TBC1D9, DUSP8, CD8B, SPTBN4, OR52J3, CRIP1, CLIC2, PLOD2, BHLHA15, CNN3, LILRA6, ST6GALNAC4, PKLR, MAST1, FZD5, PHACTR3, GLB1L3, DSP, FAM171A2, CECR2, GZMB, SYN1, CD79A, HEY2, RTL9, CATSPERB, TRIM40, FABP4, SACK1A, FGFBP2, ARSF, PITX1, CRISPLD2, CSTA, KRT13, IRF6, FAM135B, RNF10, RLN3, TMT1B, FAM178B, HEMGN, RUNDC3A, PKP3, DLX3, ALOXE3, TFR2, LAT, SLC4A10, CD247, ZNF541, GAL3ST1, FCAMR, SLC44A1, SAMD3, ZNF831, PDE4A, LPL, SPRR2F, C1orf116, KLRC3, MAMLD1, OTOA, SIDT1, RASIP1, MYL4, UBASH3A, CAMSAP2, ISG20, TCERG1L, ETV3L, NPAS1, CTSE, NEFL, FBXO7, H3C12, C20orf204, ZNF365, NECTIN3, DEPP1, CD3D, MYO5B, KCNK1, SLCO2A1, TRPC3, ARHGEF37, P2RY2, ADGRA2, PLAAT5, PTPRD, DIRAS1, SAMD12, MFSD2B, GCLM, IL9R, CDH3, ADIPOQ, PLEKHH1, GRPR, EPN3, MGAT5B, IQGAP3, ABCA2, REEP3, SORCS3, CHST2, ESPNL, KIAA1671, FAM20C, PRRG4, MOXD1, OSM, WNT1, CACNG8, TREML4, CDH1, LYNX1, TLR5, EPB41L4A, EPHA4, C9orf40, GUCY2C, PRUNE2, TTC16, TNXB, LRRN1, PAQR8, HSPB6, SPATA31C1, HS3ST6, PRKG2, COL2A1, TDRD7, VPREB1, CD160, MPZL2, H2AC13, OR52W1, CAVIN3, ENKUR, FAM110C, CD3E, SIAH2, COL6A2, KRT2, ADGRL1, ANXA2, ERFE, KIR2DL3, ZNF385D, ELF3, TUBB2A, SRGAP1, ZNF80, IGL, IGSF9B, NHS, HBZ, SLC10A5, HCAR1, DNER, PLEKHG5, PTGDR, KLRC1, FBLN5, LIM2, RIPPLY3, ADGRL2, RGS1, GAREM1, GRIP1, GATA3, NCR3, HMSD, THEMIS, LEF1, NCR1, TSPAN5, UROD, TTLL8, DNAJB2, CR2, NELL2, ITGA7, HES5, PLSCR4, TMEM176A, CCND1, KLC3, CDC50B, TLE2, MKX, MYPN, SMCO4, FCER2, LDLRAD3, CYP2W1, SLC14A1, RHAG, DLK1, TPSG1, TLR8, MRC2, DHRS9, VDR, FCGR2A, DKK3, RTL3, TASL, TCIM, UBB, PLEKHF1, ADORA1, N4BP3, THEM5, ACSBG1, GOLGA8Q, KLRC4, LAMC2, GSDMC, AVPR1B, IZUMO1, ADRA2C, NCF1, CYB5R2, OPTN, FAM47E, PPT2, HKDC1, GLP1R, HBA1, SLC10A2, KRT79, CD40LG, ENPP2, FGD5, VIPR2, HID1, CPNE5, IQGAP1, CX3CR1, UNC5C, RHOU, SLC37A2, TEX11, SETBP1, PNMT, C9orf72, CTH, TREM1, FKBP1B, PLCH2, IL1R2, LAMC3, IGLL5, LYST, PKIB, CA3, SBK1, SLC8A1, TMEM240, EEIG1, MYH10, HRH1, COL26A1, MEFV, TRAK2, SFRP2, SLC6A9, NLRP12, ALKAL2, MYO1D, IFI30, PCK1, CD8B2, IL23R, FGF9, MAMDC2, FGFR3, FCER1G, FASLG, PDZK1IP1, HDAC9, HEPACAM2, KCNJ5, OMG, AMHR2, MAFA, MS4A6A, SORT1, MCTP1, DMTN, SLC6A19, CCNJL, PRSS16, LIF, TTC39A, SPMIP5, PLA2G1B, FIGN, ACSL6, GYPC, TNK1, TBX18, SLC6A1, PINK1, STARD9, PTMS, LILRA1, GALNT15, NAIP, TNFSF13B, KASH5, LRRC24, KLRD1, OR51I2, SOFU1, MYO3B, TBX1, OR2T8, RNF123, ARTN, ZSCAN1, CD1A, PATJ, ACSL1, HECW2, IL13, VNN1, TNS4, MRAS, PTPRN, ABCA6, YPEL3, PF4V1, OR56A4, RGMB, CTSW, RAP1GAP, HES2, TLR7, MYO1E, KLRC2, PCDHB15, HHLA2, SLC2A4, NOD2, GALNT5, GPR68, LMOD1, CLEC10A, ANXA5, KCNC3, YPEL4, LSR, CCDC68, SIAH3, CLSTN2, PRRT1, AKAP19, RYR1, PDIA2, UBE2O, RIC3, GZMA, FAM81A, GLRX5, VLDLR, CTLA4, SLC16A10, NHLRC4, SH3BGRL2, RGS9BP, ADTRP, PDCD1, PAGE5, SERPINI2, GPR146, KLF4, HAS1, DMXL2, CD1C, CD163L1, NANOS3, H4C4, BMP6, OR52B2, COPZ2, TIPE3, CETP, MARCO, KRT86, HRH2, TRIB2, RTP5, MT1E, DUSP4, TMEM158, TMEM273, PBX4, MFAP5, PLBD1, OXGR1, PDLIM4, MRGPRF, BMP7, ASIC1, SERPINB8, FCGR2B, GFI1B, UPB1, NLGN1, APOB, SAMHD1, RNASE2, SIGLEC9, SEMA7A, TMEM63B, TRIM10, ODAD4, HBA2, MAF, SIRPG, KLK1, SNX10, CSF1, CD300LB, RPGRIP1, OR52K2, FN1, TSKU, SLC44A4, TGM2, BTBD19, CD177, SIRPD, SYDE2, CCL14, SLC7A5, ANXA8L1, ATOH8, PCDHGA3, KLRK1, FAM117A, ZNF229, VNN2, HDC, VCAN, ZSWIM5, FCMR, METTL9, FRMD3, ELAPOR1, DCHS1, SULF2, BBOF1, CAMK2N1, HMGA2, SLC12A3, TAS2R41, TGFBR3, FHDC1, ZNF438, SLFN14, TRIM72, GRIK3, SFRP4, TCN2, ANO2, KCNE1, MICAL2, GZMK, ASAP3, CLEC6A, AFF3, RASD1, NRARP, LAMP3, ALPL, EDIL3, CLDN23, HOXC4, TMEM150B, EFNA1, BCL2L14, POPDC1, ABCB6, CHST15, PPP1R16B, ENO4, CALY, CIMAP1C, NOS2, ACVR1C, H2BC17, CAMK1, JPH1, GPR176, FAT1, ITIH1, GABRD, MEX3B, ADGB, KIF19, TNFRSF13C, CBX7, CCR4, LTBP2, LRRN3, GPLD1, LCA5, MRC1, GADD45G, DNAJA4, MATN1, PIP5KL1, KLF12, ADIPOR1, MYO7B, PPP2R2B, ADAMTS2, OR51Q1, NR3C2, KCTD12, CTSV, RAB39A, IL24, TMIGD2, ARL5C, COL18A1, SEC14L3, TECTA, TNFSF10, SGCD, DAB1, FKBP8, MIMS2, H2BC26, PAQR9, HHIPL1, KANK2, CCDC184, PIR, MYT1, NT5M, GNS, OR52D1, NKAPL, JAZF1, PADI3, SORBS1, CFH, RHOV, SIGLEC1, TMC5, BHLHE23, C1orf198, TRABD2A, PANX2, CACNA2D3, SOAT2, CPM, FFAR4, HK3, CCDC141, TIGIT, CXCL10, NOX3, UMODL1, A4GNT, KCNJ12, LDOC1, ZNF793, CEP112, AKR1C1, IDH1, EGR2, OR56B1, OLAH, TIMP3, PCSK5, CLEC12A, EDAR, JCHAIN, AQP6, KIR3DL2, NCAM1, AK1, TMEM150C, PROKR1, BEX2, CRYBG3, IL1RAP, SCART1, CHRM4, XG, ARVCF, DNAJC5B, CFAP161, GPR12, EVA1C, GZMH, PRSS23, SCIN, TM4SF18, OSBPL6, GATA5, LZTS3, ENPP3, ZNF560, PAIP2B, ARHGDIG, RFPL2, MAL, TCAF2, HR, WNT7A, CACNA1I, ERAS, SLITRK6, LRATD1, TMTC1, CD1D, PRLR, ISCA1, SLC30A10, NCAM2, TICAM2, EPN2, REG4, SPOCK1, KCNH2, ECM1, RGS6, ACER1, GULP1, OR52H1, RBM47, CD302, CYP27A1, LRP1B, PDZD2, KIF26B, CES4A, BCAM, UNC5A, ICOS, ZBTB7C, AJUBA, HMBS, EVL, C2CD4B, SLC6A13, PRR35, ANKRD45, SEMA3C, DTHD1, FTCD, NCOR2, ANKRD22, PREX2, SERPINB13, CYP19A1, SIGLEC16, CSPG4, PDYN, C1orf105, CYP4F22, SLC25A21, BRSK2, DMD, BRS3, TNFRSF25, FAM43A, BNIP3L, LHX2, ANKH, RELN, PCDH1, RNASE6, KIR2DS4, KRT23, CAMP, NAP1L2, S100A10, SELENOM, SGMS2, TMCC2, PCDHA1, KRT72, NUGGC, ANK1, ACKR1, KRT80, AHSP, PPIC, CC2D2A, CCR8, GXYLT2, SMIM24, ACVRL1, OR52N1, MXI1, FEV, PAGE2B, DMKN, C5orf47, ZDBF2, PTPRG, LINGO2, BOK, OR51E2, NTNG1, DNMT3L, CDC42BPA, PALLD, LAG3, SLC4A1, EDNRA, TMEM45A, RGS11, KYNU, PDK4, MANEAL, ART3, DLG3, CNRIP1, CAMK4, GUK1, RGS16, GYPB, ANO9, IFITM1, KCNK12, LRRC2, TMEM233, GSDMA, UBXN6, CXCR5, KRT73, SSPN, LYPD2, NLRC3, IKZF3, AGTR1, H4C5, NPM2, RBM38, ALOX12B, MPEG1, SLAIN1, ARHGAP8, LYZ, NCBP2L, FN3K, C9orf50, PILRA, SUSD4, SHANK3, ANXA8, FCGR2C, SALL4, BHLHE41, CDC34, STON1-GTF2A1L, KLRF1, PHKA1, CHRFAM7A, P2RX5, EPB42, TFRC, BEND2, ASMT, TUBB4A, HAGH, ZFR2, SLC18B1, OR51B6, TPM1, SPTB, SEL1L2, FLVCR2, SHANK2, TUBB1, SPTA1, APOA2, FXYD7, YBX3, ADGRG6, CAMKK2, R3HDM4, IL13RA1, PPOX, FGF17, GPX4, ADAMTS10, SERPINB2, PIWIL2, ATG9A, TBX21, SHISA9, SEC14L2, OR2W3, H3C7, HBG1, NTM, MS4A7, MGAT3, TPPP3, ADAM9, SCPEP1, AP1S3, TPSB2, SYNM, UBE2D1, TCEAL2, GCNT4, GMPR, CLCN4, SHD, TNFSF18, RXFP2, IFIT1B, ELOVL3, FAM169A, KLF1, SGIP1, NTRK1, MEOX1, NCF2, RNF152, ADARB2, MTMR11, INSL3, SAMD14, KCNA5, TC2N, CR1, CPS1, ATP2C2, DNASE1L3, ACSM4, SMIM1, NUDT7, OR51B4, SLC24A4, ZNF462, C3orf70, SLIT2, PDZRN3, C2, PIM2, PURG, NETO1, BSND, PKD1L3, SNCA, RUNX3, AZGP1, IQSEC2, TRIM58, LHFPL1, MYH6, ABLIM1, AGXT, FOXO4, DGKK, RAB36, GLOD5, LAMB3, EIF4E1B, MYOF, CPVL, IL22RA2, H2AC14, CD300E, CBARP, LRRC10, NID1, SLC6A8, DMBX1, CHST8, EEF1A2, TPPP, PIMREG, SYCE3, CD93, NFE2, MYBPC1, MILR1, LTB, H4C13, PCED1B, YBX2, C1QL1, VAT1L, SOAT1, RASL11B, SH3RF2, ADCY9, CD8A, PRDX2, SLC22A23, PLIN2, PDGFB, FBXW10B, METTL24, TOM1L1, GZMM, GP5, H3C11, EGF, ESPN, H3C10, ADAP2, EOMES, ANKRD34B, FUT1, BMP8B, LAMP5, IL31RA, BCL2L1, NUDT11, KRT1, SRXN1, FOXD4L1, CSMD1, LIPN, MOGAT1, DMWD, ME1, SOSTDC1, CD70, GOLGA8N, OR52N5, ITLN1, ATP1B2, ADAMTSL2, RIPK4, SLC22A17, CCDC74A, IL4, DCDC1, ITPR3, EFNA2, SYT3, ASPRV1, AXIN2, NSG1, KIR2DL4, SPATA18, DMRT1, MPP7, HBD, DOCK9, MYBPH, ITK, DKK2, NEURL3, LBH, CPOX, ST14, KIF5C, HPCAL4, ANKRD9, CD4, MAGEE1, SSTR3, SRGN, MAOA, GSPT1, SCML1, CHAC1, SLC2A1, HTR7, PSD3, HSD17B14, RHCE, TAS2R60, SEMA3A, NFIA, OPN3, LRP4, FAT4, CD27, LONRF2, TESC, FBXL16, GYPE, CLEC2A, FAM114A1, LPAR3, AGT, KIF26A, C1QTNF7, CARD11, PGAP4
